Paper: PMC13504393
Gene lists read by software from the paper's tables and supplementary files (Rummagene). Names were converted to human gene symbols, whatever the organism studied; row order is not kept.

Column: v1.xml-Table_1-Gene
Genes (5): BIRC7, DNMT1, DNMT3A, DNMT3B, GAPDH
